Paper: PMC5941338
Gene lists read by software from the paper's tables and supplementary files (Rummagene). Names were converted to human gene symbols, whatever the organism studied; row order is not kept.

Column: 41065_2018_Article_61.nxml--Gene_symbol
Caption: 303 down-regulated genes. The top ten up-regulated and down-regulated genes are listed in Table **1**  The most significant up-regulated and down-regulated genesup-regulatedCBSTMSL8PSAT1PHGDHASNSTUBB3MGC39900UBE2CPBKLARP6down-regulatedHBBHBA1MMP9CD74S100A8VWFHLA-DRALYZC1QATYROBP
Genes (18): MMP9 LARP6 CBS PHGDH TYROBP C1QA VWF HBA1 CD74 HBB HLA-DRA UBE2C S100A8 PSAT1 LYZ ASNS PBK TUBB3
